Gene lists read by software from the paper's tables and supplementary files (Rummagene). Names were converted to human gene symbols, whatever the organism studied; row order is not kept.

Genes (10): S1PR1 S1PR3 S1PR5 LPAR3 S1PR2 LPAR5 LPAR1 LPAR2 LPAR4 S1PR4
Column: v1.xml-Table_1-Receptor

Genes (8): S1PR1 LPAR3 LPAR1 S1PR5 LPAR5 LPAR2 S1PR3 S1PR2
Column: v1.xml-Table_2-Receptor

Paper: PMC3693945
